Paper: PMC4030134
Source: Rummagene, which extracts columns of genes from supplementary tables. Genes are given as human symbols even where the study used another organism, and not in the table's order.

Column: fonc-04-00106.nxml--Gene_protein
Caption: that DDR pathways differ significantly between ERα positive and ERα negative breast cancer (Table **1**)  DNA damage response and DNA repair genes altered in breast cancer and relationship to ERα statusATMATRBRCA1BRCA2c-ABLCHEK2CHK1CLASPINDNA-PKFANCD2MDM2p53PCNARAD17TIMELESSTOPBP1
Genes (13): ABL1, ATM, ATR, BRCA1, BRCA2, CHEK1, CHEK2, FANCD2, MDM2, PCNA, RAD17, TIMELESS, TOPBP1
